Gene lists read by software from the paper's tables and supplementary files (Rummagene). Names were converted to human gene symbols, whatever the organism studied; row order is not kept.

Genes (15): CAV1 CD44 COL4A1 COL4A2 GLS HMGA2 IGF2BP2 LOXL2 NMT2 NT5E PHLDA1 PLAU SERPINE1 SNAI2 VEGFC
Column: 41419_2020_Article_2878.nxml--Basal_B_decreased
Caption: Next, the gene expression profile of MDA-MB-23**1**  Basal B and Luminal classifier genes whose expression is changed after Dip G treatment in MDA-MB-231 cells (p < 0.05)aEFHD1TTC39AFOXA1ERBB3SELENBP1XBP1TOB1RHOBGALNT636% of total Lum

Genes (15): ELK3 FBN1 FLRT2 FOSL1 GJA1 GNG11 GNG12 IGF2BP3 LHFPL6 MALT1 NECTIN3 PDLIM7 TGFBI TGFBR2 ZEB1
Column: 41419_2020_Article_2878.nxml--Luminal_increased

Genes (15): AXL BIN1 CAV2 CORO1C CTNNAL1 DSE EPHA2 FSTL1 MAP4K4 NNMT PALM2AKAP2 SH2B3 TGFB1I1 TMEM158 VIM
Column: 41419_2020_Article_2878.nxml--Unnamed_2

Genes (16): AKR1B1 BAG2 CAVIN1 CAVIN3 FSCN1 GPD1L GSDME IGFBP6 PFAS PROCR SGK1 SNX7 SPDL1 SUMF2 TPM2 TUBB6
Column: 41419_2020_Article_2878.nxml--Unnamed_3

Genes (9): EFHD1 ERBB3 FOXA1 GALNT6 RHOB SELENBP1 TOB1 TTC39A XBP1
Column: 41419_2020_Article_2878.nxml--Unnamed_4

Genes (283): ABCA7 ACTA2 ADAMTS13 ADAP2 ADM2 AGBL2 AMDHD1 AMIGO3 ANKS6 APOBEC3G ARHGAP27 ARHGEF37 ARHGEF5 ARRDC4 AS3MT ASF1B ASPHD2 ATF3 AVPI1 B4GALNT1 BBS4 BDKRB1 BLVRB BRF2 BRME1 BRPF3 BTG2 C17orf107 C1QTNF6 C1RL C1orf54 C3AR1 C5AR1 C6orf52 CABP1 CACNB3 CALML6 CAMK1G CBX4 CCDC157 CCNE2 CD22 CD83 CDC25A CDC6 CDCA5 CDKN1A CENPQ CEP19 CERS1 CFAP251 CHAC1 CHAF1B CLGN CLSPN CPO CREM CTH CYP27A1 DDIT3 DDIT4 DHRS13 DHRS3 DHX58 DMC1 DMPK DNAH17 DNAJB9 DNHD1 DONSON DSN1 DUSP1 DYNLT2B E2F2 E2F8 EGR1 ENO2 ESCO2 FAM111A FAM161B FAM43A FBF1 FCER1G FCGBP FICD FKRP FLCN FLRT1 FOSB FRMD8 FUT1 GAA GABARAPL1 GAD1 GCH1 GDF15 GLIPR2 GPR137 GPR162 GPR35 GRAMD1C GRHL1 HAUS5 HCN3 HELLS HERC5 HESX1 HEY1 HLA-DMA HPSE HS1BP3 HSPA6 IBA57 IFI30 IFI44 IFI44L IFT25 IL18R1 IL23A IL27RA IL2RB IL4I1 INHBE INPP1 IQCC IRF7 ISG20 ITGAX ITPKA JAK3 JOSD1 JUNB KCNE3 KIAA0513 KLF4 KLHDC7B KLHL22 KLHL27 LAT LCAT LIPH LMF2 LMTK1 LPAR2 LRRC56 LTA LY96 MAPK11 MASTL MCM10 MCOLN1 MED31 MEI1 MERTK MICB MLLT11 MNMIP1 MORN3 MOXD1 MPZ MTHFS MUC20 MUTYH MX1 MXD1 MYH3 MYLK4 MYO15A NCF2 NDOR1 NEK8 NEU1 NFKBIB NFKBID NIPA1 NMNAT1 NOTCH3 NRIP3 NXPH4 OAS1 OAS2 OAS3 OASL OAZ3 ODAD4 OLR1 OPN4 OSCAR OSGIN1 PABIR3 PABPC1L PATL2 PEAR1 PELI1 PLA2G4C PLXNC1 PMAIP1 PNPLA1 POLD3 POPDC2 POU6F1 PPCDC PPM1N PPP1R15A PSMC3IP PSPH PTGIR PTGS1 PTPRH QRICH2 RAP1GAP RASGRP3 RASL10A RASSF1 RDH5 REEP2 RHBDD2 RIBC1 RILP RND1 RPGRIP1 RRM2 RSPH3 S1PR2 SAMHD1 SAT1 SDS SEL1L3 SEMA6B SERTAD1 SESN2 SFN SH2B2 SH2D2A SH3PXD2B SH3TC1 SIGLEC9 SLAMF7 SLC12A5 SLC26A11 SLC6A8 SLFN13 SMOX STC2 STOX2 SWI5 TCF19 TEX14 TIRAP TJAP1 TMEM107 TMEM154 TMEM217 TMEM91 TNFRSF10C TNFRSF8 TNFRSF9 TNFSF9 TNXB TP73 TRIB3 TRIM22 TRIM36 TRIM5 TSC22D3 TSNAXIP1 TSPYL2 TTC39A TXNIP UCK1 UCN USP18 VSIG10L WNK4 XKR3 ZCWPW1 ZFAND2A ZNF425 ZNF473 ZNF503 ZNF547 ZNF75A ZNF862
Column: 41419_2020_2878_MOESM10_ESM.xlsx-Sheet1-up-regulated_genes; 41419_2020_2878_MOESM10_ESM.xlsx-Sheet1-Unnamed_4
Caption: most significantly regulated gene was found to be GABARAPL1 (Fig. 3a and Supplementary Table **S1**)  Table S1

Genes (331): ABCC4 ACACA ACBD6 ADK ADRB2 AFG2A AGPAT4 AGTPBP1 AHNAK AIG1 ALCAM ALDH1B1 ANKS1A ANO10 APBB1IP APP ARB2A ARHGAP11A ARID1B ASPH ATF6 ATG10 ATG7 ATRN ATXN10 ATXN7L1 AUH BACH2 BAHCC1 BBS9 BCAS3 BCAT1 BCKDHB BTBD9 BZW2 C6orf120 CA8 CAMK1D CAMKMT CCDC167 CCDC91 CCNA1 CD96 CDC20 CDIN1 CDK14 CDK6 CDKAL1 CEP128 CEP170 CHCHD6 CHML CILK1 CLDN2 CMIP CNIH3 CNTRL COG5 COMMD1 COMMD10 COPG2 COQ3 CST7 CTRL CTSW CWC27 DACH1 DCAF4 DDX10 DENND1A DHODH DIAPH2 DIS3L2 DISC1 DMAC2L DOCK2 DOCK7 DOP1B DST DTD1 DYM DYNC2H1 E2F5 EBNA1BP2 EBPL EDIL3 EHBP1 EIF2AK4 EIF4G3 ELFN2 ERC1 ERCC2 ERGIC1 ETV6 EXOC4 EXOSC5 F13A1 F2RL3 FAF1 FAM117A FAM117B FAM120A FANK1 FARS2 FAT1 FBP1 FBXL20 FCHSD2 FHIT FJX1 FNDC3B FOXN3 FOXP1 FRMD3 FRY FTO GALNT2 GAR1 GBE1 GCAT GCDH GLCCI1 GLS GMDS GNAQ GNB1L GPHN GRB10 H2AC6 HDAC4 HEATR1 HEMK2 HIBADH HK2 IGF1R IGFBP7 IKZF2 IMMP2L INPP5A IPO4 IRAK1BP1 ISOC2 ITFG1 ITPR2 JAZF1 KANK1 KCNQ5 KCNRG KDM4C KIAA1328 KIT KLF7 KLRC3 LAMB1 LCORL LDHA LDLRAD3 LIG3 LMO2 LPP LRBA LRP5 LRRFIP1 LUM MAD1L1 MAN2A1 MANBA MAP2K5 MAP4 MBP MCU MEGF6 MEST METAP1 MINAR1 MLLT10 MLLT3 MMACHC MSI2 MSRA MSRB3 MTHFD2L MYC MYCBP2 MYO9A NARS2 NBAS NDRG1 NDUFAF2 NDUFAF3 NEK6 NFE2L3 NFIA NLN NME7 NNT NOG NOL6 NR2F2 NUBPL OSBPL5 PAK1IP1 PALM2AKAP2 PCCB PDK1 PDSS2 PEX10 PHF14 PHKB PKP4 PLAC8 PLCB1 PPA2 PPARGC1B PPM1H PPP1R14B PPP3CA PRICKLE1 PRKACB PRKCA PRKX PRMT3 PRR4 PRR5 PSRC1 PWP1 QTMAN R3HDM1 RAB7B RABGAP1L RAD51B RAP1GDS1 RARB RBM44 RCSD1 RIN1 RPIA RPS6KA2 RPTOR RRS1 RSRC1 RSU1 RUMY1 RUMY4 RUNX1 RUVBL1 SBF2 SCAPER SCARB1 SCFD2 SESN3 SFT2D3 SFXN3 SH3KBP1 SKIC8 SLC19A1 SLC20A2 SLC25A22 SLC2A1 SLC39A10 SLC39A11 SLC44A1 SLCO2A1 SMAD2 SMAD6 SMYD3 SND1 SNTB1 SNX29 SOCS2 SORCS2 SORL1 SPNS2 SPRY1 SPTBN1 SSH2 ST3GAL3 ST8SIA4 STAG1 STARD13 STEAP3 STK39 STX8 SUCLG2 SUPT3H SYT15 TAOK3 TASP1 TBC1D19 TBC1D4 TBC1D5 TBL1XR1 TCF12 TET2 THADA TIAM1 TIAM2 TIGD1 TMEM117 TNIK TOP2B TPK1 TRAPPC9 TRDMT1 TRERF1 TTC27 UBASH3B UBE2E2 UFSP1 USP24 USP34 USP43 UTP20 UTRN VMAC VPS13A VPS13B VTI1A WDPCP WDR4 WDR43 WDR70 WWOX XPR1 XXYLT1 ZCCHC7 ZDHHC2 ZNF248 ZNF407 ZNF804A ZRANB3
Column: 41419_2020_2878_MOESM10_ESM.xlsx-Sheet1-down-regulated_genes; 41419_2020_2878_MOESM10_ESM.xlsx-Sheet1-Unnamed_12
Caption: most significantly regulated gene was found to be GABARAPL1 (Fig. 3a and Supplementary Table **S1**)  Table S1

Genes (18): ALDH1A1 BMI1 CD44 ELK3 ERBB3 ESR1 ESR2 FBN1 FOXA1 GABARAPL1 GATA3 KRT5 MAP4K4 NANOG SELENBP1 TTC39A XBP1 ZEB1
Column: 41419_2020_2878_MOESM11_ESM.docx-0-Primer
Caption: s. The primer sequences used in this study are listed in the Supplementary Table **S2**  Table S2

Paper: PMC7429843
